Gene lists read by software from the paper's tables and supplementary files (Rummagene). Names were converted to human gene symbols, whatever the organism studied; row order is not kept.

Genes (346): IL22RA1, PRDX2, PNPLA3, NPPB, ENHO, GATA4, NUCB2, PPARD, FSHB, SRD5A1, ETS1, SUOX, NR5A2, INSL3, RPS26, ANGPTL8, NRG1, CYP19A1, PTH, FEM1A, ACAN, LGALS3, STON1, VDR, HAS2, IFNG, PYY, FOS, DENND1A, APOC1, ADIPOQ, SOAT1, PROK1, WNT5A, NCOR1, MEP1A, PEA15, SELENOP, PCYT1A, GSK3B, NR1H3, TNFRSF1B, ATF4, NR3C1, A2M, NPY, CNR1, LPCAT1, IGFBP4, HMGB1, LIPC, FADS1, AGT, IGF1, TBC1D4, C3, ALDH1A3, TPO, ADRB2, APLN, LEP, LBP, GLP1R, IRS1, SIGLEC11, TH, SERPINE1, CPB2, SOCS3, RBP4, UCN3, RAD54B, IL6ST, IRS2, IAPP, PPARGC1B, CD28, NAMPT, SLC5A2, TNF, IDE, SQSTM1, PGRMC1, ICAM1, SULT2A1, PPP1R3A, PAPSS2, CALCA, H6PD, TGFB2, KHDRBS3, LEPR, ANGPTL6, INSR, UCP2, IGF1R, PNPLA2, KL, PEPD, BAX, PECAM1, PPARG, CXCL14, ABCA1, STAT3, MC3R, FTO, GHRL, ANGPT1, IGFBP1, CAPN5, BECN1, LIF, HMGA2, AR, ADIPOR1, BSCL2, EDN2, AQP9, DRC11, HSD11B1, CMKLR1, PDE8A, AGER, IL5, IRS4, AKR1C2, TGFB1, MUC1, GPER1, APOB, SORBS1, LIPE, AMHR2, INSL5, LMNA, RARRES2, SERPINA12, VCAN, PDCD4, HCRT, COMT, MMP1, MTHFR, KNG1, MIF, POMC, CDH10, A1BG, VWF, MSTN, MAP3K8, TNFRSF11B, APPL1, PCSK9, APOA1, WWTR1, SERPINC1, TACR3, UCN2, IL2, AKR1C3, BMP15, NDUFB9, MUC5AC, TIAL1, CYP17A1, SRA1, ZNF217, MCF2L2, REN, LOX, FGF21, CFTR, GJA1, GPX1, TPM2, YAP1, ALMS1, AOPEP, KLK3, KRR1, PRDM2, SREBF1, PLA2G7, CSNK2A1, CGB5, MDM2, AFM, FNDC5, HP, ADA, KCNH1, DRD2, TACR1, RAD50, IGFBP3, MC4R, THADA, IL18, KISS1, NPPA, C1QTNF6, LCN2, SPX, CBLN1, CD40LG, CCL2, ERBB2, PRL, RNF141, RUNX2, GREM1, SREBF2, ANXA6, IL18BP, HMOX1, AHR, TM4SF4, HSPA4, MMP26, INS, CHI3L1, CD4, F13A1, DPP4, MAPK1, FABP4, GTF2A1L, SLC18A2, TERT, CRH, HSD17B6, FBN3, PHB1, TLR2, TOX3, CYP11A1, ITGAX, AMH, CCK, ITLN1, AKT2, NRG4, AQP8, CHGA, SST, PLAT, ATG5, S100A9, CTF1, SRD5A2, GRN, CD24, GZMB, GHR, RAB5B, CAPN10, UGT1A1, ERBB4, MTR, STK11, PIBF1, CRP, ACVR1, PLGRKT, VCAM1, RBP1, SCUBE1, CARTPT, FHL2, SLC2A4, VEGFA, ZBTB16, ANGPT2, FSHR, IL6, SOD2, TUG1, KRT18, LPIN1, LHCGR, ADM, IL17A, ACE, XDH, APOA4, CYP1A1, ADAMTS1, GNAQ, ERBB3, IGF2, TCF3, ADIPOR2, SGTA, PRELID2, APC, USP34, TTR, C9, PTX3, GIP, PAFAH1B1, COX6B1, IGFBP2, FEM1B, VEGFB, MTNR1A, PPARGC1A, MTNR1B, LPP, STS, SERBP1, PON1, CASR, FABP5, SOCS1, TCF7L2, IL1B, CD36, CX3CL1, APOE, HNF1A, CXCL10, IL1A, CHIT1, SHBG, SET, FOXO3, AGPAT2, CCR2, RETN, LHB, FABP1, C1QTNF5, MAPRE1, ZFP36L2, IL22, NGF, COL15A1, BDNF, COX8A, POSTN, C1QTNF3, HSPE1, CTLA4
Column: 41598_2024_55760_MOESM1_ESM.xlsx-Supplementary_Table_S1-Gene_Symbol

Genes (346): LIPE, KCNH1, PECAM1, CD24, THADA, INSR, AKT2, PLA2G7, POMC, RARRES2, UGT1A1, MDM2, HSPE1, STAT3, LPP, ANGPTL6, LEPR, ALMS1, IRS1, ANGPTL8, SOCS1, HAS2, SOD2, AQP9, KNG1, CRH, LBP, FOXO3, WNT5A, SIGLEC11, ITLN1, HMOX1, PCSK9, IGFBP3, KISS1, KLK3, SST, IGFBP2, DPP4, FABP4, CAPN5, IL2, SPX, VCAM1, ADIPOR1, MCF2L2, RUNX2, XDH, VEGFA, CCR2, SGTA, LMNA, C1QTNF5, PRDX2, HSPA4, BDNF, SUOX, TCF3, IRS4, C9, CTF1, TGFB1, FEM1B, SOCS3, FGF21, RNF141, ATG5, IL1A, CX3CL1, APOC1, FADS1, ICAM1, IL17A, ANGPT2, CSNK2A1, PNPLA2, FEM1A, BSCL2, ABCA1, INSL5, LHCGR, MAP3K8, SHBG, NCOR1, GTF2A1L, TTR, APLN, IRS2, STK11, APPL1, NPPA, VWF, SLC18A2, SQSTM1, SOAT1, MTNR1A, VDR, ACAN, DENND1A, NUCB2, PEA15, PAFAH1B1, NR3C1, SLC2A4, USP34, H6PD, RBP1, PROK1, AHR, PEPD, UCN2, COL15A1, ADAMTS1, IGF1R, MUC5AC, TNFRSF11B, CCL2, PPARD, HMGA2, PRL, TH, MAPRE1, FHL2, ERBB4, ADM, MTHFR, IL22RA1, GJA1, KHDRBS3, ADA, STON1, TOX3, CYP17A1, CBLN1, APC, IL6ST, ITGAX, CARTPT, NGF, SET, HCRT, CAPN10, ADIPOQ, FABP1, COX8A, CHGA, MAPK1, CALCA, IL22, ADIPOR2, RBP4, SRD5A1, CXCL14, CTLA4, MTR, CYP19A1, MEP1A, MMP1, IL5, GIP, SERPINA12, CASR, CXCL10, NRG4, WWTR1, LIPC, CHI3L1, ETS1, TM4SF4, CD28, ANXA6, MMP26, LIF, ERBB3, DRC11, NPPB, BAX, AR, GHRL, MC3R, MUC1, A1BG, INS, TACR1, KL, SULT2A1, F13A1, FABP5, PLAT, REN, GLP1R, KRR1, HSD11B1, PDE8A, FNDC5, NAMPT, PYY, VCAN, NDUFB9, ALDH1A3, PCYT1A, TPO, SCUBE1, YAP1, FTO, CNR1, ZFP36L2, HNF1A, TNFRSF1B, FOS, PPP1R3A, GHR, ACVR1, DRD2, AMH, HSD17B6, IL18BP, LGALS3, PTX3, LHB, UCN3, AKR1C2, ENHO, C3, NPY, SERBP1, COMT, FBN3, A2M, PIBF1, TLR2, LOX, PRELID2, RAD50, STS, CRP, BECN1, RPS26, AFM, ADRB2, C1QTNF3, S100A9, KRT18, ZNF217, AOPEP, CYP1A1, CD36, ZBTB16, PDCD4, CPB2, CD40LG, CDH10, IGFBP4, SRA1, AMHR2, SREBF1, IFNG, PPARG, VEGFB, SLC5A2, AGPAT2, TERT, NR1H3, MIF, FSHR, AGT, TGFB2, PAPSS2, RAB5B, PRDM2, TPM2, PHB1, NRG1, HP, TBC1D4, IL1B, APOA1, IGF1, CGB5, SERPINE1, UCP2, NR5A2, PLGRKT, CMKLR1, GPER1, CCK, ERBB2, RETN, ATF4, IDE, RAD54B, GNAQ, TNF, COX6B1, CHIT1, IL18, EDN2, TACR3, CYP11A1, POSTN, PON1, GPX1, GATA4, PPARGC1B, CD4, GSK3B, INSL3, SORBS1, AGER, IGF2, GZMB, BMP15, C1QTNF6, PNPLA3, HMGB1, SRD5A2, PPARGC1A, MSTN, LPIN1, CFTR, LPCAT1, TCF7L2, PTH, SERPINC1, LEP, APOA4, GRN, TUG1, APOB, SELENOP, FSHB, MTNR1B, ANGPT1, APOE, IGFBP1, IAPP, TIAL1, GREM1, ACE, LCN2, AHSG, IL6, AQP8, SREBF2, PGRMC1, MC4R
Column: 41598_2024_55760_MOESM1_ESM.xlsx-Supplementary_Table_S1-Gene

Genes (74): PCNA, MCAM, MYC, MAP2K1, PIK3CB, CDH1, FN1, MIA2, SFRP1, TJP1, CA2, ZEB1, MMP9, MMP14, CDH2, SP1, BMPER, PTBP3, NNMT, CDKN1B, ZNF174, PRKCE, LY6K, RAP1B, CTNNB1, CCL2, MAP2K2, ADAMTS12, CASP3, LTBP1, ABCA1, LTBP3, TP53, ROBO1, CDCP1, MMP2, CPM, CTHRC1, MAPK9, MAPK8, EZH2, MAPK10, SNCA, LAYN, ZEB2, GPC6, SNAI2, CCND1, COL6A1, HMMR, CCT4, CXCL5, DRD1, CCAR2, ADGRL2, STC1, HMGB1, CASP9, CSF1, MAPK1, FSD1, PXN, RASSF6, MAPK3, CDKN1A, MYBL2, LPAR1, AKT1, HNF4G, PTK2, CLDN5, CDH5, CD36, OCLN
Column: 41598_2024_55760_MOESM1_ESM.xlsx-Supplementary_Table_S3-Target_gene

Paper: PMC10904732
